Paper: PMC12806500
Source: Rummagene, which extracts columns of genes from supplementary tables. Genes are given as human symbols even where the study used another organism, and not in the table's order.

Column: ADVS-13-e10454-s001.pdf-0-GeneSymbol
Genes (13): CMTM3 EEF1A1 EIF4A1 H3-3B H4C5 IST1 KLHL21 KLHL24 NADSYN1 NOP53 PABPC1 PIEZO2 PLPBP
